Source: Rummagene, which extracts columns of genes from supplementary tables. Genes are given as human symbols even where the study used another organism, and not in the table's order.

Genes (9): ACTB, P2RY1, ABCC6, ADORA2A, ADORA2B, NT5E, P2RY14, P2RY2, ADORA3
Column: pathophysiology-29-00015.nxml--Gene
Caption: Biosystems. Primers were designed to span exon–exon junctions to prevent unwanted genomic DNA amplification (**Table 1**)  Primers used in reverse transcription–quantitative polymerase chain reaction assayACTBABCC6NT5EP2RY1P2RY2P2RY14ADORA2AADORA3ADORA2B

Paper: PMC9149812
